Paper: PMC11667855
Gene lists read by software from the paper's tables and supplementary files (Rummagene). Names were converted to human gene symbols, whatever the organism studied; row order is not kept.

Column: 10020_2024_1039_MOESM1_ESM.xlsx-Table_S1-Unnamed_1
Genes (182): ACLY, ACSL3, ADRM1, AIMP2, ALG1, ALG5, AMPD2, ANO10, ANXA2, ANXA5, AP2B1, AP3D1, AP3M1, ARF1, ARFGEF2, ARL1, ARL8B, ARSB, ASAP2, ASCC3, ASPH, ATG7, B3GALT4, BAX, BIN1, BIRC6, CALU, CBS, CBX1, CBX5, CCDC6, CERS2, CNBP, CNDP2, CNN1, COPA, COX5B, COX6C, CPT1C, CSDE1, CSTF1, CTIF, DCPH1, DCTN1, DDAH2, DECR1, DEK, DNM1L, DNMBP, DOCK5, EEF1B2, EEF1D, EIF3J, EMC7, EXOC3, EXOC4, FAF2, FARP1, FAS, FHL1, FKBP3, FRMD6, FUBP1, FYCO1, GAA, GGCT, GIT2, GLTP, GNL3, GOPC, GOSR1, GRHPR, GSTM2, GSTM3, GYS1, HACL2, HADHA, HERC4, HLA-A, HM13, HMOX2, HOOK3, HSPB1, HTR5A, IFIT3, IGF2R, INF2, KDSR, KHSRP, KIF3A, KTN1, LAMP2, LASP1, LEMD3, LETM1, LMAN2, MCTS1, MCU, MIA2, MSI2, MUC16, MVP, MX1, MYL9, MYO5A, NEK7, NEMF, NOMO2, NONO, NOSIP, NSF, NUTF2, OPTN, PAIP2, PARVB, PDE1C, PEA15, PEX3, PHB1, PIGS, PLCB3, PLOD1, PNO1, PON2, PPIB, PREB, PSMD7, PSPC1, PTBP3, PTK2, PUF60, RAB18, RAB21, RAB9A, RAP1GDS1, RASA1, RDH11, RRAGC, RTCA, RTCB, SAFB2, SAMM50, SDHA, SET, SF3A3, SF3B2, SFPQ, SKIC3, SKIC8, SPCS2, SRA1, SRP14, SRPRA, SRPRB, SSBP1, STIM1, STUB1, SURF4, TBCB, TEAD1, TIPRL, TKT, TMED2, TMED5, TMX1, TPM4, TPT1, TRA2B, TRAM1, TRAPPC14, TRIP6, UAP1, UBA5, UBA6, UBTF, UCHL5, UFSP2, VAMP7, VDAC2, VPS16, XAF1, ZMPSTE24

Column: 10020_2024_1039_MOESM1_ESM.xlsx-Table_S4-Unnamed_1
Genes (48): ADGRL2, AMMECR1L, APOL6, ARHGDIB, ATF4, ATP2B1, BATF2, CCL5, DCHS1, DDIT3, DESI2, DTX3L, EFHD1, ELN, FBLL1, GAMT, HAPLN1, IDI1, IFIT3, IRF1, JCAD, LARS1, LRP5, LRRC32, LTAP1, MDK, METAP2, NDUFS2, NEDD4L, OSTF1, PADI2, PARP12, PARP14, PHC2, PMAIP1, REPS1, SIPA1L1, SLC15A3, SLC27A1, SPART, ST3GAL1, TRIB3, TYMP, UNC13B, VEZF1, WARS1, XAF1, ZNF419

Column: 10020_2024_1039_MOESM1_ESM.xlsx-Table_S7-Unnamed_1
Genes (170): A1BG, ABR, ACAA1, ACBD3, ADAR, ADRM1, ANXA2, ANXA6, ANXA7, APOBR, ARFGEF1, ATXN10, BASP1, BAX, BCAS2, BIN2, BNIP2, BST1, CAP1, CCM2, CCNY, CCS, CD36, CD47, CDC5L, CDV3, CNPY2, COQ9, COX17, COX5A, CPNE3, CUL2, CUL4A, CUL4B, CYCS, CYP21A2, DCK, DCPH1, DDX6, DECR1, DGKA, DHX15, DHX9, DOK1, DPP4, EDC4, EFNB1, EIF3C, EIF3D, EIF3H, EIF3J, EIF3L, ENSA, ERAP2, EVI2B, EXOC1, EXOC7, FAF1, FGD3, FKBP2, FKBP5, FLOT1, FLOT2, FRYL, FYCO1, GBP2, GCDH, GMPPA, GNAI2, GP1BB, GSTP1, H1-0, HACD3, HADHA, HBB, HBD, HBM, HLA-DPB1, HLA-DRB5, HMGN1, HNRNPF, HSDL2, HTRA2, ICAM3, IDH3B, KCNA1, KDM1A, LETM1, LYST, MAPK1, MBOAT7, MECP2, MESD, MGAT1, MT-CO3, MX2, MYL9, NAT10, NCF2, NMT1, NOP58, NUCB1, NUDT3, OSTC, PACS1, PADI2, PALM2AKAP2, PARP1, PARVG, PCBP1, PCBP2, PCCB, PDCD4, PDIA5, PEA15, PLCG2, PLEK, PPBP, PPCS, PPIL1, PPP6R3, PRDX4, PSD4, PSMD6, PTK2, PTK2B, PTTG1, RAB37, RAB44, RAB5C, RAP1GDS1, RFC3, RO60, RUFY1, SAMM50, SCN2A, SEC13, SF3B1, SLC30A1, SLC30A7, SLTM, SNRPD1, SNRPD2, SPTA1, SRSF1, SRSF3, SRSF7, STK26, STRN3, STT3B, TACO1, TECR, TIA1, TIMM9, TKT, TPP1, TRIP12, TUFM, TXNRD1, TXNRD2, UBE2O, UBR1, UQCRC1, UQCRC2, USO1, VAMP8, VRK1, WDR1, XRCC5, ZZEF1

Column: 10020_2024_1039_MOESM1_ESM.xlsx-Table_S10-Unnamed_6
Genes (2063): AAAS, AACS, AARS1, AASS, ABCB9, ABCC10, ABCC9, ABCF1, ABHD11, ABHD5, ACACA, ACACB, ACAT1, ACBD5, ACE, ACER2, ACO2, ACOT11, ACOX1, ACOX3, ACSF3, ACSS1, ACSS2, ACTR1A, ACY1, ADAM17, ADAMTS6, ADAMTS7, ADAMTS9, ADAR, ADARB1, ADAT2, ADCY4, ADD1, ADD3, ADGRA2, ADGRL2, ADIPOR1, ADIRF, ADM2, ADNP, ADNP2, ADSL, AFDN, AFF1, AGBL5, AGO1, AGPAT2, AGTPBP1, AHDC1, AHI1, AIG1, AK1, AK2, AK3, AKAP12, AKIRIN2, AKR7A2, AKT2, AKT3, ALAD, ALDH18A1, ALDH1B1, ALG1, ALG13, ALG9, ALKBH6, ALPK2, ALS2, ALS2CL, AMBRA1, AMDHD2, AMER1, AMOT, AMPD2, AMZ1, AMZ2, ANAPC10, ANAPC15, ANAPC16, ANAPC7, ANG, ANKFY1, ANKH, ANKMY1, ANKRD10, ANKRD11, ANKRD12, ANKRD13B, ANKRD28, ANKRD36B, ANPEP, ANTKMT, ANXA11, ANXA7, AOPEP, AOX1, AP1AR, AP1S2, AP3M1, AP3S2, AP5S1, APLP2, APMAP, APOL2, APOL6, APOO, AQP3, ARCN1, ARF1, ARFGAP1, ARFGAP2, ARFIP1, ARFRP1, ARHGAP21, ARHGAP22, ARHGAP26, ARHGAP39, ARHGAP45, ARHGDIA, ARHGDIB, ARHGEF10L, ARHGEF17, ARHGEF2, ARHGEF39, ARHGEF7, ARHGEF9, ARID3A, ARIH2, ARLN, ARMC6, ARMC8, ARMCX5, ARMCX5-GPRASP2, ARPC1B, ARPC4-TTLL3, ARSG, ARSJ, ASAP2, ASB6, ASCC2, ASNS, ASPSCR1, ASXL1, ATAD3A, ATF1, ATF4, ATF7-NPFF, ATF7IP, ATG13, ATG14, ATG16L1, ATG7, ATG9A, ATOSA, ATP13A2, ATP2B1, ATP2C1, ATP5IF1, ATP5MK, ATP6V0A2, ATP6V0E2, ATP6V1A, ATP6V1H, ATP8B3, ATRX, ATXN2L, ATXN7L3, ATXN7L3B, AUTS2, AVL9, AXIN2, B3GALT2, B4GALT2, B4GALT4, B4GALT6, BABAM1, BACH1, BAD, BARD1, BAZ2A, BBC3, BBX, BCAR1, BCKDHB, BCL10, BCL2L13, BCL2L2-PABPN1, BCL7C, BCLAF1, BCS1L, BDKRB2, BECN1, BEST1, BHLHE41, BICD2, BIN1, BIRC6, BLCAP, BLTP1, BLTP3A, BORCS8, BPTF, BRD1, BRD10, BRD3OS, BRD4, BRD9, BRF1, BRI3, BRPF1, BRWD3, BTBD10, BTF3, BTRC, BUD31, BZW1, C10orf88, C11orf24, C11orf91, C14orf93, C16orf86, C19orf12, C1QTNF2, C1QTNF6, C1S, C21orf91, C2CD5, C3orf18, C5AR1, C6orf89, CA13, CACNA1C, CADM2, CADPS2, CALCOCO2, CAMK1, CAMK2D, CAMK4, CAMKK1, CAMKK2, CAMKMT, CAP1, CAPN3, CAPN5, CAPZB, CARS1, CASP7, CASP8, CASTOR2, CBFA2T2, CBS, CBX1, CBX3, CBX7, CCDC167, CCDC184, CCDC28B, CCDC51, CCDC59, CCDC81, CCDC92, CCIN, CCN2, CCN4, CCNG1, CCNJL, CCNL1, CCNL2, CCNT2, CCSER2, CD24, CD44, CD59, CDC14B, CDC25A, CDC25B, CDC42BPA, CDH13, CDIN1, CDIPT, CDK12, CDK2AP1, CDK5RAP1, CDKN2AIP, CDV3, CEBPG, CEBPZOS, CELF1, CELSR3, CEMIP, CEMIP2, CENPA, CENPI, CENPL, CENPQ, CENPU, CENPX, CEP120, CEP164, CEP170B, CEP57, CEP57L1, CEP68, CERS5, CHAC1, CHCHD6, CHD3, CHD8, CHD9, CHMP2A, CHN1, CHST12, CHST3, CHTOP, CIRBP, CISD3, CIT, CIZ1, CLASP1, CLASP2, CLDND1, CLEC2D, CLOCK, CLPTM1L, CMPK1, CMTM4, CNOT10, CNOT8, CNPPD1, CNPY2, CNTRL, COA6, COA7, COL16A1, COL27A1, COL4A4, COL4A5, COL5A1, COL5A3, COL6A3, COL8A2, COP1, COPG2, COPS7B, COQ10B, CORO1A, COX14, COX15, COX7A2L, CPLANE1, CPNE3, CPOX, CPSF7, CPT1B, CPT1C, CPXM1, CPXM2, CRAT, CREB5, CRLF3, CSE1L, CSK, CSNK1D, CSNK1E, CSNK1G1, CSPP1, CSRNP2, CTBP2, CTDSP2, CTNNA1, CTNNAL1, CTNNB1, CTNNBIP1, CTNND1, CTSL, CTTN, CUL4A, CUL9, CXCL5, CXXC1, CXXC5, CYLD, CYP27A1, CYS1, CYTH3, DACT3, DAG1, DAGLA, DAGLB, DAP, DAPK1, DARS2, DBNDD1, DBNL, DCAF10, DCAF11, DCAF5, DCAF6, DCHS1, DCHS2, DCLRE1C, DCTN4, DCTN5, DCUN1D4, DDIT3, DDIT4, DDT, DDX6, DECR1, DEDD, DEF8, DEGS1, DELE1, DENND1A, DENND2B, DENND2C, DENND4A, DENND5B, DERL1, DFFA, DGAT1, DGCR6L, DGKA, DGKD, DGKH, DGKZ, DHCR7, DHDDS, DHX16, DHX34, DHX38, DIABLO, DIP2A, DIP2C, DIRAS1, DIS3L, DIS3L2, DISC1, DISP1, DLG3, DLG5, DMAC2, DMGDH, DMPK, DMTF1, DMXL1, DMXL2, DNAAF9, DNAJA3, DNAJC1, DNAJC10, DNAJC21, DNAJC25, DNAJC27, DNASE1, DNMT3A, DNPH1, DOCK11, DOCK5, DOCK9, DOP1A, DPH5, DPP4, DPP8, DPY19L2, DPY19L4, DRAM2, DRP2, DSP, DTX3L, DUS1L, DUS4L-BCAP29, DUSP10, DUSP14, DYM, DYNLRB1, DYRK3, EAPP, EBF4, ECHDC1, ECHDC2, ECPAS, ECT2, EDIL3, EEPD1, EFEMP2, EFHD1, EFL1, EHMT1, EIF1, EIF2AK2, EIF2AK4, EIF2B4, EIF3C, EIF4E2, EIF4EBP1, EIF4ENIF1, EIF5, EIPR1, ELAC2, ELAVL1, ELF1, ELF2, ELMO2, ELMOD2, ELN, ELOB, ELOVL1, ELOVL6, ELP2, EMC6, EMC8, EMG1, EMILIN2, EML2, EMP3, EMSY, ENAH, ENC1, ENOPH1, ENTPD1, ENTPD5, ENTPD6, ENTPD7, EOLA1, EOLA2, EPB41L1, EPB41L2, EPS8L2, ERAP1, ERBB2, ERCC1, ERCC6, ERF, ERG28, ERICH1, ERLIN2, ERO1A, ERP29, ERV3-1, ERVFRD-1, ESPL1, ESRRA, ETHE1, ETNK1, ETNK2, ETV1, EVC2, EWSR1, EXOC7, EXOSC1, EXOSC6, EXT2, EXTL1, F8A1, FAAP20, FAH, FAM111A, FAM114A1, FAM114A2, FAM120A, FAM133B, FAM13B, FAM149B1, FAM156B, FAM168B, FAM193A, FAM193B, FAM219B, FAM3A, FAM89A, FAM89B, FASTK, FBLL1, FBLN5, FBRSL1, FBXL12, FBXL17, FBXL2, FBXO33, FBXO34, FBXW4, FDFT1, FDPS, FER, FGF14, FGFR1, FHOD1, FHOD3, FIBCD1, FIP1L1, FIZ1, FKBP10, FKBP14, FKTN, FLII, FLOT2, FLT1, FLT3LG, FMN1, FMN2, FMNL2, FNBP1, FNBP1L, FNTB, FOSL2, FOXJ2, FOXN2, FOXP1, FOXP4, FRMD6, FRMPD4, FRS2, FRYL, FSAF1, FST, FSTL1, FTO, FTSJ3, FUBP1, FUBP3, FUCA2, FUZ, FYN, FYRD1, G6PC3, GABPA, GABPB2, GADD45A, GALNT11, GALNT2, GALNT6, GALT, GAMT, GAPDH, GAPVD1, GARS1, GART, GASK1B, GATA2, GATA6, GATAD2A, GATD1, GBA1, GBA2, GBF1, GBP3, GCDH, GCFC2, GDNF, GGA1, GGA3, GGCX, GLI1, GLT8D2, GM2A, GMDS, GMPPA, GNA13, GNB1, GNB5, GNPTAB, GOLGA3, GOLGA4, GOLGB1, GOT2, GPANK1, GPATCH8, GPBP1, GPER1, GPHN, GPI, GPR107, GPR137, GPR155, GPR161, GPR176, GPR4, GPS1, GPT2, GRAMD1B, GRAMD2B, GRB10, GRB2, GSE1, GSN, GSTT2B, GTF2E2, GTF2H2C, GTPBP2, GVQW3, GYPC, GYS1, H1-0, H2BC26, HACD2, HACE1, HAGH, HARS1, HAUS2, HBP1, HDAC3, HDAC4, HDAC6, HDAC9, HDGFL3, HDHD5, HEBP2, HECTD1, HEPH, HERC3, HERC6, HERPUD1, HES4, HFE, HHEX, HHIPL1, HIVEP1, HIVEP2, HLX, HM13, HMBOX1, HMGA1, HMGCR, HMOX2, HNRNPDL, HNRNPH3, HNRNPM, HNRNPUL1, HOMER3, HP1BP3, HPS4, HPS5, HSD17B7, HSDL1, HSP90AA1, HSPA13, HSPA5, HSPA9, HYAL2, HYCC2, HYLS1, IAH1, IAPP, IARS1, ICE1, IDH3B, IDH3G, IFFO1, IFI16, IFITM3, IFNAR2, IFRD1, IFT56, IGSF8, IKBKB, IL11RA, IL15, IL17RA, IL4R, IL6ST, ILF3, IMMP2L, IMMT, IMPDH1, INAFM1, ING1, INO80, INPP1, INPP4A, INPP5A, INPP5B, INSIG1, INSYN2B, INTS10, INTS12, IPO8, IQCB1, IQSEC1, IRAG1, IRF1, ISOC1, ISYNA1, ITCH, ITGA6, ITGB1, ITGB1BP1, ITGB8, ITPR1, ITPRID2, ITSN1, IVD, IWS1, JADE1, JARID2, JCAD, JMJD1C, JOSD1, KANK1, KANK2, KANSL1, KANSL3, KATNIP, KCNG1, KCNT2, KCTD10, KCTD15, KDM3B, KDM4C, KDM6A, KEAP1, KIAA0319L, KIAA0513, KIAA0753, KIAA1217, KIF13A, KIF1C, KIFC3, KLC1, KLF7, KLHDC4, KLHL20, KLHL33, KLHL36, KLHL5, KMT2A, KMT2C, KMT5C, KNL1, KNOP1, KTN1, KYAT3, L3HYPDH, LACTB, LAMA1, LANCL1, LARP4, LARS1, LATS2, LBR, LCLAT1, LCORL, LCP1, LDAH, LDHA, LEMD3, LIMD2, LIMK2, LIMS1, LMO4, LMO7, LMOD1, LONP1, LONP2, LOXL1, LOXL3, LPAR1, LPIN1, LPIN2, LPP, LRIF1, LRIG1, LRP11, LRP5, LRRC2, LRRC32, LRRC37A2, LRRC41, LRRC49, LRRC8A, LRRFIP1, LRRK2, LSM14A, LSM14B, LTAP1, LTBP4, LTBR, LTN1, LURAP1L, LYPLA1, LYRM1, LZTFL1, MACIR, MACROH2A1, MAGED1, MAGEE1, MAGOHB, MAMDC4, MAN1A1, MAN2A2, MANBAL, MAP2K2, MAP2K3, MAP3K1, MAP3K13, MAP4, MAP4K2, MAP4K3, MAP4K4, MAPK3, MAPK8IP3, MAPKAP1, MAPKAPK5, MARCHF2, MARCHF6, MARCKSL1, MARF1, MARK3, MARS1, MAST2, MAST3, MAST4, MAX, MBD1, MBNL1, MBNL2, MBOAT2, MCC, MCCC1, MCRIP2, MCRS1, MCU, MDK, MDM4, MEA1, MED10, MED13L, MED15, MED18, MEF2A, MEGF6, MEMO1, MET, METAP1, METTL22, METTL5, METTL8, MEX3C, MFGE8, MFSD6, MGA, MGAM, MGAT1, MGAT4C, MGAT5, MGME1, MGST3, MIB2, MICAL2, MICALL2, MICOS10, MIEF2, MIF, MIMS1, MINDY2, MINK1, MIS12, MITF, MKNK2, MLF2, MLH3, MLLT10, MLPH, MLST8, MMD, MMP19, MOB1A, MON1B, MORC3, MORN1, MPDZ, MPHOSPH8, MPI, MPND, MRAS, MRGPRF, MRPL2, MRPL36, MRPL4, MRPL52, MRPL55, MRPS34, MSANTD2, MSC, MSI2, MSL1, MSL3, MSN, MSRB1, MSTO1, MTA1, MTCL1, MTCL3, MTDH, MTF2, MTHFD1L, MTHFD2, MTIF2, MTMR6, MTNAP1, MTOR, MTSS1, MUS81, MVD, MXD4, MXRA8, MYEF2, MYL12A, MYO10, MYO1E, MYO5A, MYO9A, MYPN, N4BP2, N4BP2L2, NAA38, NAA60, NAB2, NABP1, NACC2, NADK, NAGLU, NALCN, NAMPT, NAP1L1, NAP1L5, NAPG, NARF, NAV2, NAXE, NBEAL2, NBPF15, NCAPD3, NCBP2, NCK2, NCKIPSD, NCOA2, NCOA7, NCOR1, NCOR2, NDRG3, NDST1, NDUFA13, NDUFA2, NDUFA8, NDUFB11, NDUFC1, NDUFS1, NDUFS2, NDUFV3, NEDD4L, NEK6, NELFCD, NENF, NF1, NF2, NFE2L2, NFIL3, NFIX, NFKB1, NFKB2, NFKBIB, NFKBID, NFX1, NHSL2, NIBAN1, NINL, NIPAL3, NLGN2, NMB, NME1-NME2, NME2, NME4, NME6, NMI, NMT2, NOAZFP, NOM1, NOTCH2NLA, NPAT, NPC1, NPHP4, NPIPB2, NPIPB9, NPRL2, NR4A2, NRIP1, NRL, NRSN2, NSA2, NSD1, NSD3, NSDHL, NSL1, NT5C2, NT5DC2, NTM, NUCB1, NUDT22, NUP153, NUP43, NUP50, NUP85, NUP98, NVL, NXN, NXT1, OAS2, ODF2, OFD1, OGA, OGDH, OGFOD1, OGFRL1, OPA1, OPTN, OR10G4, ORC3, ORC6, OSBPL2, OSBPL5, OSMR, OSTF1, OTUD3, OTUD4, OTUD5, OTULINL, OVGP1, OXNAD1, OXR1, P3H2, P4HA1, PADI2, PAG1, PAICS, PAIP1, PAK1, PAK2, PAK4, PALLD, PALM2AKAP2, PAN3, PANK2, PAQR3, PARP11, PARP12, PARP14, PARP15, PARP6, PARP9, PATL1, PATZ1, PBRM1, PC, PCBP2, PCBP4, PCCA, PCDH9, PCDHGA5, PCDHGC5, PCED1A, PCF11, PCIF1, PCK2, PCNP, PCNT, PCNX1, PCSK7, PCYT1A, PCYT2, PDCD2, PDE11A, PDE12, PDE4D, PDE4DIP, PDE6D, PDK2, PDLIM2, PDLIM7, PDP1, PDZD11, PDZRN3, PEA15, PEBP1, PELI2, PERP, PEX11B, PEX14, PFKM, PFKP, PGAM1, PGAM5, PHB1, PHC2, PHC3, PHF1, PHF14, PHF19, PHF2, PHF20, PHF20L1, PHF21A, PHF8, PHGDH, PHLDB1, PHPT1, PHTF1, PHTF2, PI4KB, PIAS2, PIAS3, PICK1, PIDD1, PIGG, PIGN, PIK3C2B, PIKFYVE, PIP4K2A, PIP4K2B, PITHD1, PITPNM2, PIWIL4, PJA1, PKM, PKP4, PLA2G4A, PLAG1, PLAGL1, PLAGL2, PLAUR, PLCD3, PLCG1, PLEKHA1, PLEKHG3, PLEKHG5, PLEKHJ1, PLEKHO1, PLIN3, PLK2, PLXNB2, PLXNC1, PMAIP1, PMM1, PMP22, PMPCB, PMS2, PNISR, PNPLA8, PNPO, POC1A, PODXL, POGK, POGZ, POLD1, POLH, POLL, POLM, POLR1C, POLR1D, POLR2B, POLR3B, POLR3C, POLR3D, POM121, POMGNT1, PON2, POP5, POPDC1, PPAN, PPARD, PPDPF, PPFIA1, PPHLN1, PPIB, PPIL2, PPIL4, PPIP5K2, PPM1A, PPM1B, PPM1F, PPM1K, PPP1R3C, PPP1R7, PPP1R8, PPP2R3B, PPP3CA, PPP3CC, PPP4R3A, PPP4R3B, PPP6R2, PPP6R3, PRC1, PRDM4, PRDX2, PREB, PRELP, PREPL, PRKACA, PRKCI, PRKCSH, PRKD2, PRKD3, PRMT5, PRMT9, PRP4K, PRPF3, PRR14L, PRR16, PRRC2C, PRSS3, PRX, PRXL2B, PSG2, PSG4, PSG9, PSMB4, PSMC5, PSMD3, PSME1, PSPH, PTGR2, PTK7, PTOV1, PTP4A2, PTPN12, PTPN14, PTPN2, PTPN22, PTPRA, PTPRB, PTPRM, PTPRN, PTPRS, PTRHD1, PTX3, PUF60, PXK, PXMP4, PXN, PYCARD, PYGL, QKI, QNG1, QPCT, QRICH1, QTRT2, R3HCC1L, R3HDM1, R3HDM2, RAB1B, RAB27A, RAB3A, RABEPK, RABGAP1, RABGEF1, RABL2A, RACGAP1, RAD17, RAD23A, RAF1, RAI14, RALGAPB, RALY, RANGAP1, RAP1GDS1, RAPGEF1, RAPGEF2, RAPGEFL1, RASAL2, RASSF1, RASSF2, RASSF7, RB1CC1, RBBP5, RBBP8, RBCK1, RBFOX2, RBL1, RBM23, RBM26, RBM39, RBM4, RBM48, RBM4B, RBM6, RBMS2, RBMS3, RBPJ, RC3H1, RC3H2, RCAN1, RCBTB1, RCHY1, RCN2, RCOR3, RDH5, RECQL5, RELB, RELCH, REPS1, REV1, RFC5, RFWD3, RFX5, RGL1, RGS4, RHBDD1, RHOF, RHOJ, RICTOR, RIN2, RIPK1, RIPK2, RIPOR1, RIPOR3, RLF, RMDN1, RMI1, RNASEK, RND3, RNF10, RNF111, RNF121, RNF146, RNF167, RNF214, RNF220, RNF24, RNF38, RNF41, RNH1, RO60, ROGDI, RPL8, RPRD1B, RPRD2, RPS19, RPS21, RPS27, RPS6KA3, RPS6KB1, RPS6KB2, RPS6KC1, RRAGA, RRM1, RSU1, RTF2, RTN2, RUBCN, RUMY1, RUNX1, RWDD1, RXYLT1, S100A4, S100A6, S1PR2, S1PR3, SAFB, SAMD10, SAMD9L, SAP130, SAP30BP, SARS1, SARS2, SASH1, SAT2, SAV1, SBNO2, SCAF4, SCAI, SCARB1, SCARB2, SCFD1, SCFD2, SCMH1, SCP2, SCYL1, SDC1, SDCCAG8, SDE2, SEC16A, SEC22C, SEC24A, SEC24C, SEH1L, SELENOK, SELENOS, SEMA4F, SEMA5A, SEMA6C, SENP6, SEPTIN10, SEPTIN7, SEPTIN8, SEPTIN9, SERAC1, SERF2, SERPINB6, SERPINE1, SERTAD3, SESN2, SETD5, SFMBT1, SFT2D1, SFXN3, SFXN4, SGF29, SGSH, SGSM3, SH2B2, SH3D19, SH3GLB1, SH3TC1, SHFL, SHLD3, SHMT2, SHROOM4, SIAH1, SIAH2, SIPA1L1, SIPA1L3, SIRT7, SLAIN2, SLBP, SLC10A3, SLC12A4, SLC15A3, SLC16A5, SLC16A7, SLC1A5, SLC20A1, SLC24A1, SLC25A16, SLC25A39, SLC25A4, SLC25A43, SLC25A44, SLC26A6, SLC29A1, SLC2A6, SLC31A2, SLC33A1, SLC33A2, SLC35B4, SLC35D2, SLC35E3, SLC38A1, SLC38A10, SLC38A6, SLC39A1, SLC39A10, SLC39A14, SLC39A6, SLC39A8, SLC3A2, SLC41A2, SLC41A3, SLC44A1, SLC44A2, SLC4A7, SLC4A8, SLC6A9, SLC7A14, SLC9A7, SLC9A9, SLC9B2, SLC9D1, SLFN11, SLFN5, SLMAP, SLTM, SLU7, SMARCA4, SMARCA5, SMARCAD1, SMC2, SMG6, SMG7, SMPD1, SMPD2, SMTN, SMYD3, SNAPC3, SNN, SNRPA1, SNU13, SNW1, SNX13, SNX19, SNX25, SNX6, SOCS6, SOD2, SON, SORL1, SORT1, SP100, SP110, SP140L, SPART, SPATA20, SPATA6, SPATS2L, SPECC1, SPEG, SPG7, SPIN3, SPMIP4, SPON2, SPRED3, SPRING1, SPRN, SPRY2, SPSB2, SPTAN1, SREBF1, SRGAP2B, SRRM1, SRSF10, SRSF11, SRSF3, SSBP3, SSBP4, SSH1, SSH2, SSX2IP, ST7, STAG1, STAG2, STAMBP, STAT1, STAT2, STAT5A, STAU1, STIM1, STK25, STK38, STK38L, STOML1, STRA6, STRN4, STX1B, STX5, STX8, STXBP6, SUDS3, SUGP2, SUMF1, SUN1, SUN2, SUOX, SUPT20H, SUPT4H1, SUPT7L, SURF4, SUSD1, SWAP70, SYDE2, SYNJ1, SYNPO, SYNPO2, SYNRG, SZT2, TACC1, TAF1D, TAF2, TAGLN2, TANC1, TAOK3, TAPBP, TAPT1, TARBP1, TARS1, TASOR2, TATDN3, TBC1D12, TBC1D14, TBC1D16, TBC1D23, TBC1D3L, TBC1D5, TBCD, TBCE, TBP, TCAF1, TCAF2, TCEA1, TCEAL4, TCF12, TCF25, TCF3, TCF4, TCHP, TCIRG1, TCP11L1, TCTA, TCTN2, TCTN3, TDP2, TEAD4, TECR, TENM3, TENM4, TENT5A, TESK2, TET3, TEX10, TEX2, TFAP2A, TFCP2, TFDP2, TFE3, TFEB, TGIF1, TGM2, THADA, THAP10, THAP8, THG1L, THOC5, THRAP3, THSD4, THY1, TIA1, TIFA, TIGD1, TIGD2, TIMM44, TJAP1, TJP1, TJP2, TKFC, TLE3, TLE4, TLE5, TLK2, TLR4, TM7SF3, TM9SF3, TMBIM6, TMCC1, TMCO4, TMED7-TICAM2, TMEM106A, TMEM106C, TMEM128, TMEM138, TMEM141, TMEM170A, TMEM175, TMEM184B, TMEM186, TMEM216, TMEM243, TMEM245, TMEM25, TMEM263, TMEM268, TMEM41A, TMEM43, TMEM44, TMEM63B, TMEM9, TMEM98, TMOD3, TMSB10, TMSB15B, TMUB2, TNFAIP6, TNFSF12, TNIP1, TNIP2, TNK2, TNPO2, TNPO3, TNS1, TOB2, TOM1L2, TOMM34, TOMM40L, TOR1AIP2, TP53, TP53I11, TP53I3, TPM1, TPM2, TPST1, TRABD, TRAF1, TRAF3, TRAK1, TRAM2, TRANK1, TRAPPC1, TRAPPC10, TRAPPC2L, TRAPPC5, TRIB3, TRIM17, TRIM26, TRIM37, TRIM38, TRIM46, TRIM47, TRIM62, TRIM67, TRIM68, TRIM74, TRIO, TRIP12, TRMT2B, TRMT9B, TRNT1, TRO, TRPA1, TRPM7, TSEN34, TSKU, TSLIG3A, TSNARE1, TSPAN13, TSPAN14, TSPAN3, TSPAN31, TSPAN4, TSPYL1, TSPYL2, TST, TTC17, TTC31, TTC4, TTC7B, TTI1, TUB, TUBA1C, TUBB, TUBE1, TUBG2, TUG1, TUT4, TUT7, TWNK, TXNRD1, TXNRD3, TYMP, U2AF1L4, U2AF2, UBA1, UBA6, UBAP2L, UBB, UBE2F, UBE2G2, UBE2L6, UBE2R2, UBE2S, UBE2Z, UBE3A, UBR2, UBR3, UBR5, UGCG, UGGT1, ULBP1, ULBP3, UNC13B, UPF2, UPF3B, UPP1, UQCC5, UROD, USP10, USP28, USP3, USP32, USP33, USP36, USP40, USP45, USP47, USP48, USP5, USP7, USP8, USPL1, UTS2R, UVSSA, VAMP3, VAPB, VASH1, VAT1L, VCL, VCP, VEGFB, VEZF1, VILL, VPS13A, VPS33B, VPS37C, VPS52, VPS53, VRK2, WAC, WARS1, WASHC1, WASHC2A, WBP11, WBP4, WDFY2, WDFY3, WDR19, WDR27, WDR4, WDR48, WDR5, WDR54, WDR59, WDR62, WDR75, WDR82, WNK1, WRN, WSB1, XAF1, XBP1, XG, XIAP, XPO4, XPO6, XPO7, XPOT, XRN2, XRRA1, XYLT2, YARS1, YES1, YIF1B, YIPF2, YTHDC1, YY1AP1, ZAR1, ZBTB20, ZBTB21, ZBTB24, ZBTB38, ZBTB39, ZBTB4, ZBTB40, ZBTB44, ZBTB5, ZC3H11A, ZC3H12C, ZC3H13, ZC3H14, ZC3HAV1L, ZCCHC3, ZDBF2, ZDHHC12, ZDHHC20, ZDHHC24, ZDHHC3, ZDHHC5, ZDHHC6, ZFAT, ZFHX2, ZFP36L1, ZFP64, ZFP69B, ZFX, ZFYVE16, ZHX1, ZHX3, ZKSCAN3, ZKSCAN5, ZMAT3, ZMYM2, ZMYND11, ZMYND8, ZNF117, ZNF142, ZNF146, ZNF148, ZNF197, ZNF200, ZNF205, ZNF213, ZNF217, ZNF222, ZNF236, ZNF24, ZNF254, ZNF263, ZNF267, ZNF276, ZNF28, ZNF300, ZNF302, ZNF317, ZNF320, ZNF322, ZNF329, ZNF331, ZNF346, ZNF347, ZNF384, ZNF397, ZNF407, ZNF410, ZNF417, ZNF419, ZNF442, ZNF468, ZNF48, ZNF491, ZNF493, ZNF496, ZNF497, ZNF510, ZNF516, ZNF518A, ZNF532, ZNF544, ZNF558, ZNF560, ZNF570, ZNF578, ZNF583, ZNF587, ZNF598, ZNF611, ZNF618, ZNF621, ZNF623, ZNF662, ZNF674, ZNF689, ZNF69, ZNF691, ZNF697, ZNF7, ZNF732, ZNF740, ZNF764, ZNF768, ZNF773, ZNF780A, ZNF789, ZNF793, ZNF800, ZNF805, ZNF827, ZNF841, ZNF845, ZNF852, ZNF862, ZNF92, ZNHIT3, ZNRF1, ZSCAN25, ZSCAN30, ZSWIM8, ZZZ3
